Source: Rummagene, which extracts columns of genes from supplementary tables. Genes are given as human symbols even where the study used another organism, and not in the table's order.

Genes (5): ALPL, BGLAP, COL1A1, RUNX2, TGFBR1
Column: 18_2024_Article_5356.nxml-Table_1-Gene; 18_2024_5356_MOESM3_ESM.docx-0-Gene

Paper: PMC11335260
